Paper: PMC10832118
Source: Rummagene, which extracts columns of genes from supplementary tables. Genes are given as human symbols even where the study used another organism, and not in the table's order.

Column: 40001_2024_1687_MOESM3_ESM.docx-0-Gene_marker
Genes (45): STAT4, STAT1, KIR2DL1, STAT5B, CCR8, CCR7, KIR2DL4, HLA-DRA, CCL2, CD86, HLA-DQB1, GZMB, CD68, IL21, MS4A4A, IL12B, IL13, IL17A, LAG3, CD79A, CD19, HLA-DPB1, STAT5A, CD8B, IRF5, KIR3DL1, CD3E, BCL6, CD163, KIR3DL3, VSIG4, FOXP3, KIR2DS4, STAT6, CD2, IL12A, KIR2DL3, KIR3DL2, HLA-DPA1, IL10, CTLA4, STAT3, CD8A, GATA3, CD3D
